Paper: PMC8750853
Gene lists read by software from the paper's tables and supplementary files (Rummagene). Names were converted to human gene symbols, whatever the organism studied; row order is not kept.

Column: 13071_2021_5140_MOESM7_ESM.xls-Sheet1-Gene_Symbol
Caption: Additional file 2: Fig. S2 and Additional file 3: Fig. S3. Our analysis identified **7**  Additional file 7: Table S4. List of co-expressed differentially expressed long non-coding RNA (DElncRNAs)
Genes (533): ABCA7, ABL1, ABL2, ABTB2, ADAM17, ADAM20, ADAMTS15, ADAMTS6, ADAR, ADGRE5, ADORA2A, AKR1B1, ALDH3B1, ALPK2, AMD1, AMIGO2, AMOTL2, AMPD3, ANGPTL4, ANKRD12, APOL2, APPL2, ARHGAP17, ARHGEF12, ARHGEF17, ARHGEF39, ARID5A, ARID5B, ARL17A, ARL5B, ARRDC3, ASPM, ATF3, ATP2B1, ATXN7, ATXN7L2, B4GALT1, B4GALT5, BACH1, BAZ1A, BAZ2A, BBC3, BCAR3, BCL2A1, BCL6, BCLAF1, BCOR, BDKRB1, BDKRB2, BDNF, BHLHE41, BIRC2, BIRC3, BLZF1, BMAL2, BMP2K, BRCA2, BRD2, BTG3, C1QTNF1, C1orf198, C21orf91, C3orf52, C6orf62, CBLB, CCDC82, CCL2, CCL20, CCN1, CCN2, CD274, CD82, CD83, CDC42EP2, CDC42EP3, CDCA2, CDH23, CDK17, CDV3, CEBPB, CEP250, CETP, CFB, CFLAR, CHD2, CHIC2, CHST2, CITED2, CLDN1, CLIC4, CLK1, CNN2, CPEB2, CPZ, CRIM1, CRISPLD2, CSF1, CSGALNACT2, CSRNP1, CSRP1, CTIF, CXCL1, CXCL10, CXCL12, CXCL2, CXCL3, CXCL8, CYB5R2, CYLD, CYP27B1, CYP51A1, DCP1A, DDAH1, DENND2B, DENND5A, DGKA, DIP2C, DLC1, DOCK10, DPY19L3, DRAM1, DUSP16, DUSP4, DUSP5, DUSP6, DYNLT4, EFHC1, EFNB2, EGFR, EHF, ELFN1, ELL2, ELOVL7, ENC1, ENTPD7, EPSTI1, EREG, ERN1, ERVW-1, ESM1, ETF1, ETS1, F3, FAM43A, FANCC, FAT1, FBXL18, FEM1C, FGF2, FGF5, FIGN, FLNA, FLNC, FMN1, FOSL1, FOXC1, FOXN2, FOXO3, FOXP1, FRMD4A, FSCN1, FSCN2, FST, FTH1, FZD7, GBP1, GBP3, GCN1, GDF7, GEM, GFPT2, GJC1, GLIPR1, GLIS2, GLIS3, GOLGA3, GPSM1, GPX3, GRAMD2B, GSTO2, GTPBP1, H1-0, H1-2, H1-3, H1-5, H2AC13, H2BC17, H3C2, HBEGF, HDAC9, HDLBP, HELZ2, HES4, HIPK3, HIVEP2, HK2, HLA-E, HLA-F, HMGA1, HMGA2, HMGCR, HMGCS1, HMOX1, HNRNPC, HOXA10, HOXA11, HS3ST3A1, HSPA2, ICAM1, IER3, IFI44, IFIH1, IFIT3, IFNAR1, IFNAR2, IFNGR2, IL11, IL18R1, IL1B, IL32, IL4R, IL6, IL7, IL7R, ILF3, INHBA, INO80D, INSIG1, INTS6, IRAK1, IRAK2, IRF1, IRF2, IRF2BP2, IRF7, IRS2, ISG20, ITGA5, ITPRID2, ITPRIP, JAG1, JCAD, JRK, KATNAL1, KBTBD2, KBTBD6, KCTD10, KDM6B, KDSR, KIAA0232, KIAA1217, KIF23, KIFC3, KIT, KLF2, KLF3, KLF6, KLHL21, KPNA7, KRTAP1-5, L1CAM, LAMB3, LAMC2, LASP1, LDLR, LIF, LITAF, LMCD1, LOXL2, LRIG1, LRP1B, MAB21L1, MAFF, MAFK, MAP1S, MAP3K11, MAP3K12, MAP3K5, MASTL, MCC, MCL1, MDM2, METRNL, MFSD12, MFSD2A, MGAT5, MICAL2, MICU3, MID2, MMP1, MMP3, MOB3C, MORF4L2, MSN, MSRB3, MSX1, MT1X, MT2A, MTSS1, MYADM, MYH9, MYO1C, MYO9B, N4BP3, NAB1, NAMPT, NAV3, NBPF3, NCEH1, NCOA7, NCR3LG1, NDRG1, NEDD9, NEK10, NFE2L2, NFKB1, NFKB2, NFKBIA, NFKBIE, NFKBIZ, NIBAN1, NID1, NINJ1, NISCH, NKX3-1, NOTCH2, NOTCH2NLC, NR4A2, NR4A3, NRG1, NRIP1, NRP2, NT5DC3, NT5E, NUAK1, NUAK2, OASL, OGFRL1, OSGIN2, OSMR, P3H2, PALM2AKAP2, PANX1, PAQR7, PATL1, PAX8, PDCD1LG2, PDE4D, PFKFB4, PHLDA1, PHLDA2, PI4KA, PIGA, PLAUR, PLEC, PLEKHA5, PLK2, PLK3, PLOD2, PMAIP1, PML, PNPLA8, PNPT1, PNRC1, PNRC2, POU2F2, PPIF, PPP3CC, PRDX6, PRNP, PRRC2A, PRRC2C, PSG8, PTGR3, PTGS2, PTPN12, PTPN14, PTPRG, PTPRM, PVR, PXK, QSOX1, RASA2, RASSF8, RCAN1, REC8, RELA, RELB, RFX8, RGL2, RGMB, RHOB, RIGI, RIPK2, RND3, RNF145, RNF19B, RPL28, RRAD, RTL10, RUNX1T1, S1PR3, SAR1A, SAT1, SDCBP, SEC31A, SECISBP2L, SEPTIN9, SERPINB2, SERPINB8, SERPINE1, SERPINE2, SERPINE3, SGK1, SH2B3, SH2D5, SH3GL1, SH3PXD2B, SH3TC2, SHROOM3, SIN3A, SLC1A5, SLC20A1, SLC22A4, SLC2A1, SLC2A3, SLC2A6, SLC39A14, SLC39A8, SLC7A1, SLC7A2, SLC7A6, SLCO4A1, SLFN11, SMAD6, SMOX, SMTN, SNIP1, SNX18, SNX9, SOD2, SPATA13, SPEG, SPHK1, SPOCD1, SPRY4, SPSB1, SQLE, SRSF6, SRXN1, SSH1, ST3GAL1, STARD4, STAT1, STC1, STK36, STK38, STX11, SUSD6, TAB2, TAF9, TAGLN, TAP2, TAPBP, TATDN2, TBX5, TENT5A, TFPI2, TGFB1I1, TGIF1, TICAM1, TIMP1, TIMP3, TLR4, TM4SF1, TMEM158, TMEM184A, TMEM63A, TNC, TNFAIP2, TNFAIP3, TNFAIP6, TNFAIP8, TNFRSF19, TNIP1, TNRC6A, TP53BP2, TRAF1, TRAF3IP2, TREX1, TRIM25, TRIM28, TRIM36, TRIM59, TRIM66, TRIM8, TRMT9B, TRNP1, TSHZ3, TSPYL2, TTC13, TUBB2A, TUBB4B, TUBB6, TUFT1, TWIST1, UBE2Z, UBN2, UPP1, USP48, USP53, VEGFC, WARS1, WTAP, XBP1, YWHAG, ZBTB1, ZBTB20, ZBTB21, ZBTB43, ZC3H12A, ZC3H12C, ZC3HAV1, ZEB2, ZFP36L1, ZNF267, ZNF469, ZNF697, ZNF800, ZNF84, ZNFX1, ZSWIM4, ZYX
